Paper: PMC8189452
Source: Rummagene, which extracts columns of genes from supplementary tables. Genes are given as human symbols even where the study used another organism, and not in the table's order.

Column: pone.0252953.s002.docx-0-Reported_disease_gene
Caption: revealed that myopathic symptoms were a part of syndrome or other rare neuromuscular disease (**S2 Table**)  Characteristics of patients with disease-causing variants.LGMD—limb girdle muscular dystrophy; CMyop—congenital myopathy; DMD–Duchenne /Becker muscular dystrophy; CMyot—congenital myotonia; MitM–mitochondrial myopathy; DM—distal myopathy; UM—unspecified myopathy; N–negative, P–positive, M–male, F–female); XR: X-linked recessive; AD: Autosomal dominant; AR: Autosomal recessive, Mt–mitochondrial.(DOCX)  Click here for additional data file
Genes (22): ACADVL, ACTA1, ANO5, CAPN3, CHAT, CLCN1, COL6A1, COL6A2, DMD, EMD, GCH1, GMPPB, LMNA, MYOT, PLOD1, RAPSN, RYR1, SCN4A, SGCA, SYT2, TRIM32, TTN
